Paper: PMC11106492
Gene lists read by software from the paper's tables and supplementary files (Rummagene). Names were converted to human gene symbols, whatever the organism studied; row order is not kept.

Column: Table1.XLSX-Sheet1-Unnamed_1
Genes (68): ZNF793 PTPRO TAFA4 SLC35F1 VAV3 NELL1 MGMT KCNQ5 CDKN2A NDRG4 ZNF345 ST8SIA1 C9orf50 ZNF671 PRDM2 ING2 DAPK1 SALL1 CLIP4 YEATS2 OTOP2 PDE4D PKP1 PAX9 TWIST1 MMP13 ZNF582 SLC8A3 OPLAH RASSF1 CLDN3 BMP3 EOMES CDH13 HOXC10 TAC1 TFPI2 SEPTIN9 PAX1 MLH1 ZNF568 VIM TBX15 SFRP2 SFRP5 ARHGEF4 SFRP4 AKAP12 MT1G TSPYL5 SIM2 THSD4 AHRR EPB41L3 GPX3 KCNA3 ELMO1 IKZF1 ZNF132 B3GAT2 SOX1 SFRP1 ADHFE1 YPEL3 ZNF569 CCNA1 CASZ1 ZNF578

Column: Table1.XLSX-Sheet1-Unnamed_2
Genes (71): SALL1 KCNA3 SLC35F1 EOMES ZNF568 BMP3 ZNF345 ZNF569 TBX15 HOXC10 SLC8A3 ADHFE1 EPB41L3 B3GAT2 NELL1 SFRP4 CLDN3 NDRG4 SOX1 TAC1 ZNF671 SEPTIN9 CASZ1 YPEL3 TFPI2 THSD4 RPRM VIM PTPRO PRDM2 ZNF582 SFRP5 AHRR CDKN2A ELMO1 VAV3 MMP13 CDH13 CDH1 SFRP2 MLH1 KCNQ5 OTOP2 DAPK1 PDE4D AKAP12 ZNF132 MGMT TWIST1 MT1G SFRP1 ZNF578 ST8SIA1 RARB GPX3 ARHGEF4 TAFA4 PAX1 C9orf50 YEATS2 TSPYL5 ING2 CLIP4 CCNA1 ZNF793 OPLAH SIM2 PAX9 IKZF1 PKP1 RASSF1
